Paper: PMC12487367
Source: Rummagene, which extracts columns of genes from supplementary tables. Genes are given as human symbols even where the study used another organism, and not in the table's order.

Column: 13062_2025_688_MOESM2_ESM.xlsx-Table_S5-Table_S6_The_C-indices_of_TFs_across_different_LUAD_cohorts
Genes (253): AFF1, AHR, ALX1, ARID4A, ARNT, ATF1, ATF2, ATF3, ATF4, ATF6, ATF6B, ATF7, BCL6, BCLAF1, CBFB, CEBPD, CEBPZ, CLOCK, CNBP, CREB1, CREB3, CREM, CSDC2, CTCF, CUX1, DBP, DNAJC2, E2F1, E2F3, E2F4, E2F5, EGR1, ELF1, ELF2, ELF3, ELK1, ELK3, EPAS1, ESRRA, ESRRB, ETV1, ETV2, ETV3, ETV4, ETV5, ETV6, EVX1, FEV, FOS, FOSB, FOSL2, FOXA1, FOXI1, FOXO1, FOXO4, GABPA, GABPB1, GATA1, GATA2, GATA3, GATAD1, GCM1, GFI1, GLI3, HES1, HIC1, HIF1A, HIVEP1, HIVEP2, HLX, HMGA1, HMGA2, HMGB1, HMGB2, HMGXB3, HNF4A, HOXB13, HOXB2, HOXB6, HOXC6, HSF1, HSF2, HSF4, ID3, IKZF1, IRF1, IRF2, IRF3, IRF5, IRF8, IRF9, ISL1, JARID2, JUN, JUNB, JUND, KHSRP, KLF10, KLF3, KLF5, KLF6, KLF9, LITAF, MAX, MAZ, MEF2A, MEF2C, MITF, MLLT10, MNT, MSX1, MXI1, MYC, NCOA1, NCOR2, NEUROD2, NEUROG1, NFATC1, NFATC3, NFE2, NFE2L1, NFE2L2, NFIB, NFIC, NFIL3, NFKB1, NFKB2, NFX1, NFYA, NFYB, NFYC, NHLH1, NKX2-1, NKX2-5, NR1H2, NR1H3, NR1H4, NR2C1, NR2F6, NR3C1, NR4A1, NR4A3, NR5A1, NRF1, ONECUT1, PAX6, PAX8, PBX1, PBX3, PIAS1, PLAGL1, PLAGL2, PLSCR1, PMS1, POU2F2, PPARG, PRDM2, PRRX2, PURA, RARA, RCOR1, RELA, RELB, RFX5, RLF, RUNX3, RXRB, RXRG, SALL2, SATB1, SETDB1, SFPQ, SIM2, SIX1, SMAD1, SMAD2, SMAD4, SMAD6, SMAD7, SMARCC1, SMARCC2, SON, SOX3, SOX4, SOX9, SP110, SP2, SP3, SPIB, SREBF1, SREBF2, SRF, SSRP1, STAT1, STAT2, STAT3, STAT4, STAT5A, TAL1, TAX1BP1, TBR1, TBX2, TCF12, TCF15, TCF3, TCF4, TEF, TERF1, TFAM, TFAP2C, TFAP4, TFE3, TGIF1, THAP11, THRA, TP53, TSC22D1, TSC22D3, TTF1, TUB, TWIST1, UBTF, USF2, VDR, VEZF1, XBP1, YBX1, YY1, ZFHX3, ZFX, ZKSCAN1, ZNF132, ZNF133, ZNF134, ZNF141, ZNF142, ZNF146, ZNF148, ZNF157, ZNF160, ZNF211, ZNF212, ZNF24, ZNF267, ZNF3, ZNF32, ZNF35, ZNF43, ZNF592, ZNF76, ZNF787, ZNF8, ZNF91
